Gene lists read by software from the paper's tables and supplementary files (Rummagene). Names were converted to human gene symbols, whatever the organism studied; row order is not kept.

Genes (9): ECH1, ACADVL, ACOX1, ACADL, CPT2, HADHA, ECI2, DECR1, ETFDH
Column: ao4c04668.nxml-Table_2-MCC

Genes (8): ECH1, CPT2, HADHA, ECI2, ACADVL, ACOX1, ACADL, ACAA2
Column: ao4c04668.nxml-Table_2-MNC

Genes (8): ACOX1, ACAA2, CPT2, ECI2, CAT, ECH1, ACADL, ACADVL
Column: ao4c04668.nxml-Table_2-Degree

Genes (6): ECH1, ACADVL, ACOX1, ACADL, CPT2, ECI2
Column: ao4c04668.nxml-Table_2-Hub_proteins

Paper: PMC11308078
